Paper: PMC9773704
Source: Rummagene, which extracts columns of genes from supplementary tables. Genes are given as human symbols even where the study used another organism, and not in the table's order.

Column: EHF2-9-4167-s001.docx-5-Marker
Caption: E/A ratio, and left atrium diameter also showed statistical correlations with IGFBP7 levels ( **Table S1**)  Table S1. Spearman correlation of IGFBP7 and clinical parameters. Table S2. Hospitalization and mortality incidence by IGFBP7 tertiles, during the study follow‐up. Table S3. Cox regression models for the prediction of hospitalization, all‐cause mortality and combined outcome in BIOSTAT‐CHF Validation cohort, by each doubling of IGFBP7. Table S4. Baseline characteristics of subjects with LVEF <40%, by IGFBP7 tertiles.c Table S5. Baseline characteristics of subjects with LVEF > 40%, by IGFBP7 tertiles. Table S6. Biomarkers correlated with IGFBP7 in HF population  Click here for additional data file
Genes (37): LTBR VSIG2 TREM1 TNFRSF1B IFNGR1 SPON2 IGF1R PRELP AREG MILR1 CKAP4 CD27 DLL1 LILRB4 HSPG2 TNFRSF6B IGFBP1 KLK11 TFF3 NECTIN4 PLAUR NPPB TNFRSF19 WFDC2 GDF15 DCN EPHA2 TNFSF13 CD4 CA9 IL4R TGFBR2 TNFRSF10B TNFRSF11A WIF1 CXADR TGFA

Column: EHF2-9-4167-s001.docx-6-Marker
Genes (28): TNFRSF10A TF CDSN PDCD1LG2 NCR1 GPC1 GPNMB CD160 AGRP FABP4 PGF ITGB5 CD93 TNFRSF14 LAG3 BOC EPHB4 CLEC7A IL1R1 TNFRSF1A TNFRSF4 CSTB MMP2 RSPO3 DPP10 FOLR1 ADM SPON1
